Gene lists read by software from the paper's tables and supplementary files (Rummagene). Names were converted to human gene symbols, whatever the organism studied; row order is not kept.

Genes (84): THADA, MTMR4, LRCH1, FLT1, NOA1, TAP1, EDNRA, CASZ1, FGF5, HHIPL1, PRDM16, FGD5, NBEAL1, POLR2A, PRRX1, HOXC4, ANKRD33, LPA, PIK3CG, DRC3, EBF2, CENPQ, DEFB1, IL6R, LSP1, LAMC1, GRK5, DYM, NOS3, PLSCR5, BNC2, ZCCHC14, WNT2B, NCOR2, JCAD, DAZL, HDAC9, ILF3, SHOC1, SWAP70, ZFHX3, ATP2B1, F11, INPP5B, PTCH1, PDE3A, KCNK3, PCDH18, RBM20, ABO, FN1, RMC1, HTRA1, FOXF2, PTK2, FBN2, PITX2, COBL, TRIM36, PROCR, TSPAN19, MMP12, SLC22A7, TMEM41B, ATP1B1, COL4A2, LDLR, TLNRD1, LIPA, CDK6, THAP5, EVX1, FIGN, PMF1, SH2B3, FURIN, PTPN11, OVOL1, FGA, SH3PXD2A, CDH13, RPRML, ARHGAP26, USP34
Column: 41421_2023_582_MOESM2_ESM.xlsx-Table_S9-Unnamed_7; 41421_2023_582_MOESM2_ESM.xlsx-Table_S11-Unnamed_6
Caption: Supplementary Tables

Genes (7): ABCG2, CYP2C9, CYP2C19, CYP4F2, SLCO1B1, VKORC1, CYP2C18
Column: 41421_2023_582_MOESM2_ESM.xlsx-Table_S10-Unnamed_5; 41421_2023_582_MOESM2_ESM.xlsx-Table_S12-Unnamed_5
Caption: Supplementary Tables

Genes (10): TMEM121, ADH1C, GJB2, CR1, ABCC11, TCN2, MTHFR, DOCK9, MPL, SNX25
Column: 41421_2023_582_MOESM2_ESM.xlsx-Table_S13-Unnamed_2
Caption: Supplementary Tables

Genes (10): MYH15, RCCD1, CTNNA1, EDAR, ATP8B4, KCNMA1, SNTG2, EPAS1, WDR27, BNC2
Column: 41421_2023_582_MOESM2_ESM.xlsx-Table_S14-Unnamed_2
Caption: Supplementary Tables

Genes (5): PCSK9, APOA5, GCKR, APOE, APOB
Column: 41421_2023_582_MOESM2_ESM.xlsx-Table_S19-Unnamed_3
Caption: Supplementary Tables

Genes (13): APOA5, CETP, APOA1, FOLR3, MTHFR, CLPTM1, APOC4, CLCN6, PCSK9, C1orf167, LPL, PMM1, APOE
Column: 41421_2023_582_MOESM2_ESM.xlsx-Table_S20-Unnamed_2
Caption: Supplementary Tables

Genes (6): CCDC170, MYH6, AHI1, PCSK9, SPIN1, CETP
Column: 41421_2023_582_MOESM2_ESM.xlsx-Table_S21-Unnamed_1
Caption: Supplementary Tables

Paper: PMC10362040
